Source: Rummagene, which extracts columns of genes from supplementary tables. Genes are given as human symbols even where the study used another organism, and not in the table's order.

Genes (141): ABCG1 ABLIM1 ACAT2 ACP3 ADM ALDH1A1 ANGPTL4 ANXA1 ANXA2R AP1S2 AP5M1 APOE ARHGAP4 ATP2B4 BASP1 BCHE BEX1 BEX2 BMP4 BMP7 BRINP3 C5 CALB2 CD70 CDH11 CDH2 CEP44 CGNL1 CHST13 CHST7 CITED2 CNN3 COL4A5 COLGALT2 CRABP2 CSF2RA CYTH1 DACH1 DACT1 DCLK1 DHRSX DKK2 DLX5 DPY30 DSG2 DST DTNA EMP1 ENC1 EPCAM EPDR1 FAM9C FBXO8 FGF20 FNDC3B FOXN3 FSTL5 GABRA2 GABRB1 GAD1 GCA GCG GLCE GPR155 GREM1 GRP HAND2 HOATZ HOOK1 IFI27L2 IFIH1 IFIT1 IFIT2 IFITM2 IFITM3 IFNLR1 IFT74 IGFBP7 ISL1 ITSN1 JAG2 KANK1 KDELR3 LGI1 LHX8 LMO2 LMO3 LYPD1 MAMLD1 MARCKS MARVELD2 MYLK4 MYO10 NCAM2 NR2F2 NR4A2 NR5A2 NTS OPLAH OSBPL10 OTX2 PAGE4 PCDH7 PHLDA1 PLAAT3 PLEKHG1 PLGRKT PLOD2 PLPP3 PNMA2 PRRG2 PRRX2 PSAT1 PTGR1 RAB17 RAB32 RAB3IP RBM20 RDH10 ROBO1 S100A4 SCML1 SIVA1 SLC25A6 SLC33A2 SLC35F5 SLC7A11 SLF1 SPA17 SPAG16 SUN3 SYNE4 TIMP1 TMSB4X TRAK1 TSPAN31 USP3 WDR72 WIF1 WLS ZSWIM6
Column: mBio.02155-19-st004.xlsx-Table4-HGT_NV-vs-HGT-FDR-FC-Table_S4_Filtered_comparison_between_HGT-NV_and_HGT_transcriptomes

Genes (93): ABCG1 ACTA2 ADM ALCAM ALDH1A1 ANXA1 ANXA5 AP1S2 AP5M1 APOE ARHGAP4 BAMBI BCL11A BEX1 BHLHE22 BMP7 BRINP3 CAVIN2 CD68 CD70 CDH11 CEP44 DACH1 DACT1 DCLK1 DLX5 DPY30 DYNC1I1 EGR1 ELF1 ENC1 EPCAM EPDR1 ERI1 FAM9C FBXO8 FGF13 FNDC3B FOXN3 GABRA2 GABRB1 GAD1 GLCE GRP HAND2 HEY1 HOATZ IFNLR1 IFT74 IGFBP6 INSIG1 ITSN1 KANK1 KCNQ2 KDELR3 KITLG LCLAT1 LGI1 LMO2 LMO3 MARCKS MARVELD2 MT2A NES NR4A2 NTS OSBPL10 OTX2 PLEKHG1 PLGRKT PLPP3 PMAIP1 PPP1R15A PRRX2 PSAT1 RAB17 RBM20 RNF43 SCML1 SLF1 SPA17 SPRY2 SYNE4 TIMP1 TMSB4X TSPAN31 USP3 VGF VIM WDR72 WIF1 ZC2HC1C ZDHHC14
Column: mBio.02155-19-st005.xlsx-Table5-HGT_Cured-vs-HGT-FDR-FC-Table_S5_Filtered_comparison_between_HGT-Cured_and_HGT_transcriptomes

Genes (115): ABCC8 ABHD12 ACTA2 ACTR3 ADSS1 AKAP12 ANXA1 APOBEC3B ASXL3 ATP2B4 CADM2 CBX6 CDC42EP5 CDH1 CNTNAP2 COBL CPT1A CRYBG2 CYP26A1 DDAH1 DOCK11 DPY19L2 DTNA DYNC1I1 ELAVL3 ELOVL4 ENPP5 EPCAM FAH FBRS FNBP1 FNDC3B FOS GABBR2 GABRA2 GABRB1 GAD1 GALC GALNT9 GCA GJA1 GPD1L GRB10 GRIN2C H1-2 H2BC12 H2BC5 HELZ HOXA5 IDS IFT74 ITPR3 ITPRIP IVD KLHL5 LEF1 LPAR1 LRATD1 MAMLD1 MAP7 MARK1 MARVELD3 MCF2 MCOLN3 MID1 MITD1 MT1X NFIX NR4A2 NTS OPN3 OSBPL10 OSMR OVOL2 PCDH7 PDGFD PHLDA1 PKP4 PLOD2 POLR2B PPP1R14C PRKAA2 PRKCA PSPC1 RAB9B RBPMS2 RCN1 RORA RPS9 RTN1 SAT1 SDC1 SEL1L3 SEMA3A SGPP2 SLC33A2 SLIT2 SMPDL3B SNX25 SPATA6 SRGAP3 SULF2 SYCP2 SYDE1 TCEAL3 TENT5C TFDP2 TLE5 TPD52L1 TSPAN18 TSPAN31 WIF1 ZNF503 ZNF518B ZYX
Column: mBio.02155-19-st007.xlsx-Table7-Comp_HGT-NVvs_Huh-7_FDR-Table_S7_Comparison_between_HGT-NV_and_Huh-7-NV_transcriptomes_filtered_at_a_FDR_less_than_0_01

Paper: PMC6775457
